Gene lists read by software from the paper's tables and supplementary files (Rummagene). Names were converted to human gene symbols, whatever the organism studied; row order is not kept.

Genes (10): CD19, CD27, CD8A, CD38, CR2, CD14, CD4, PTPRC, NCAM1, CD24
Column: ALL-9999-0-s003.docx-0-Marker

Genes (68): FGF21, FGF19, TNFSF14, CCL25, TNFSF12, IL13, IL7, OSM, SLAMF1, CCL4, CCL23, CCL19, TNFRSF9, MMP1, TNFSF11, KITLG, CST5, CD8A, NRTN, CCL3, IL17A, IL2, STAMBP, TNFSF10, TNFRSF11B, TNF, LIF, DNER, CCL28, CD40, IL6, FGF23, CCL7, CSF1, CRP, MMP10, CD5, LIFR, SIRT2, LTA, SULT1A1, IL18, S100A12, CD274, ADA, CCL20, FGF5, IL4, IL10, CXCL11, CDCP1, TSLP, CCL2, AXIN1, CXCL10, CXCL1, IL5, VEGFA, CASP8, IL17C, CCL11, CD244, CX3CL1, CXCL6, CD6, HGF, CXCL5, CXCL9
Column: ALL-9999-0-s002.docx-0-Variable

Paper: PMC9347640
